Paper: PMC12370617 (part 2 of 2)
Gene lists read by software from the paper's tables and supplementary files (Rummagene). Names were converted to human gene symbols, whatever the organism studied; row order is not kept.

Column: 13659_2025_540_MOESM2_ESM.xlsx-Active_ingredient_target-Corchoroside_A_qt
Genes (286): ABL1, ABO, ACADM, ACE, ACP3, ADAM17, ADAM33, ADH1B, ADH1C, ADH5, ADK, AHCY, AK1, AKR1B1, AKR1C1, AKR1C2, AKR1C3, AKT1, ALB, AMD1, AMY1A, AMY1B, AMY1C, AMY2A, ANG, APAF1, APRT, AR, ARF4, ARG2, ARL5A, ATIC, ATOX1, AURKA, AZGP1, B3GAT1, BACE1, BCAT2, BCL2L1, BHMT, BIRC7, BMP7, BST1, BTK, CA2, CASP1, CASP3, CASP7, CBR1, CBS, CCL5, CCNA2, CCNT1, CDA, CDC42, CDK2, CDK7, CFD, CHEK1, CHIT1, CLK1, CMA1, CRABP2, CTNNA1, CTSB, CTSF, CTSK, CTSS, CYP2C9, DAPK1, DCK, DDX39B, DHFR, DHODH, DOT1L, DPEP1, DPP4, DTYMK, DUT, EEA1, EGFR, EIF4E, ELANE, EPHB4, EPHX2, ERBB4, ERI1, ESR1, ESR2, ESRRG, F10, F11, F2, F7, FABP3, FABP4, FABP6, FABP7, FDPS, FECH, FGFR1, FGFR2, FGG, FHIT, FKBP1A, FNTA, GALE, GART, GC, GCDH, GCK, GLO1, GMPR, GMPR2, GNPDA1, GPI, GRB2, GSK3B, GSR, GSTA1, GSTA3, GSTM1, GSTM2, GSTO1, GSTP1, GSTT2B, GSTZ1, HADH, HAGH, HCK, HDAC8, HEXB, HINT1, HMGCR, HNF4G, HNMT, HPRT1, HRAS, HSD11B1, HSD17B1, HSP90AA1, HSP90AB1, HSPA8, IGF1, IGF1R, IL2, IMPDH1, IMPDH2, INSR, ISG20, ITK, IVD, JAK2, JAK3, KAT2B, KDR, KIF11, KIT, KYAT1, LCK, LCN2, LTA4H, LYZ, MAN1B1, MAOB, MAP2K1, MAPK1, MAPK10, MAPK12, MAPK14, MAPKAPK2, ME2, MET, MIF, MME, MMP1, MMP12, MMP13, MMP16, MMP3, MMP7, MMP8, MMP9, MTAP, MTHFD1, NDST1, NME2, NMNAT1, NMNAT3, NOS2, NOS3, NQO1, NR1H2, NR1H3, NR1H4, NR1I2, NR1I3, NR3C1, NR3C2, NT5M, OAT, OTC, PAH, PAPSS1, PARP1, PCK1, PCTP, PDE3B, PDE4B, PDE4D, PDE5A, PDK2, PDPK1, PGF, PGR, PIK3R1, PIM1, PKLR, PLA2G2A, PLAU, PNMT, PNP, PNPO, PPARA, PPARG, PPCDC, PPIA, PPP1CC, PPP5C, PRKACA, PRKCQ, PROCR, PTPN1, PYGL, RAB5A, RAC1, RAC2, RAN, RAP2A, RARA, RARB, RARG, RBP4, REG1A, REN, RFK, RNASE2, RNASE3, RORA, RTN4R, RXRA, RXRB, SELE, SERPINA1, SETD7, SHBG, SHMT1, SOD2, SORD, SPR, SRC, STAT1, SULT1A1, SULT2A1, SULT2B1, SYK, TAP1, TEK, TGFB2, TGFBR1, TGM3, THRA, THRB, TPH1, TPSB2, TRDMT1, TTPA, TTR, TYMS, UCK2, UMPS, VDR, WARS1, XIAP, YARS1, ZAP70

Column: 13659_2025_540_MOESM2_ESM.xlsx-Active_ingredient_target-epiberberine
Genes (295): ABCB1, ABL1, ABO, ACADM, ACHE, ADAM17, ADAM33, ADH1C, ADH5, ADK, ADORA1, ADRA1A, ADRA2A, ADRA2C, AK1, AKR1B1, AKR1C1, AKR1C3, AKT2, ALB, ALDOA, ALOX5AP, AMY2A, ANXA5, APAF1, APOA2, APP, AR, AURKA, AURKB, BACE1, BCAT2, BCHE, BHMT, BIRC7, BRAF, BST1, CA12, CA2, CASP1, CASP3, CASP6, CASP7, CASP9, CBS, CCL5, CCNA2, CCNC, CCND1, CCNE1, CCNE2, CDC7, CDK1, CDK2, CDK4, CDK5, CDK5R1, CDK6, CDK7, CDK8, CFD, CHEK1, CHEK2, CLK1, CLK2, CLK3, CLK4, CMA1, CRABP2, CTNNA1, CTSB, CTSF, CTSG, CTSK, CTSS, CYP11B1, CYP11B2, CYP17A1, CYP19A1, CYP2C9, DAPK1, DCK, DCPS, DCXR, DDX39B, DHFR, DHODH, DOT1L, DPEP1, DPP4, DRD1, DRD2, DTYMK, DUT, DYRK1A, DYRK1B, DYRK2, EGFR, EIF2AK3, EIF4E, ELANE, ENPP1, EPHB4, EPHX2, ERBB4, ESR1, ESR2, ESRRG, F10, F11, F2, FABP3, FABP4, FABP6, FABP7, FDPS, FECH, FGFR1, FGG, FKBP1A, FKBP1B, FLT1, FLT3, FOLH1, GART, GC, GMPR, GPI, GSK3B, GSR, GSTA1, GSTA3, GSTM1, GSTM2, GSTP1, GSTT2B, GSTZ1, HADH, HCK, HDAC8, HINT1, HMGCR, HNF4G, HNMT, HRAS, HSD11B1, HSD17B1, HSP90AA1, HSPA8, IDO1, IGF1, IGF1R, IL2, IMPDH2, INSR, IRAK4, ITK, JAK3, KAT2B, KCNH2, KCNN1, KCNN2, KCNN3, KDR, KIF11, KIT, LCK, LCN2, LIMK1, LTA4H, MAOB, MAP2K1, MAPK1, MAPK10, MAPK14, MAPK8, MAPKAPK2, MAPT, MET, MME, MMP12, MMP13, MMP2, MMP3, MMP8, MTAP, MTHFD1, MTOR, NAMPT, NEK2, NMNAT1, NOS3, NQO2, NR1H2, NR1H3, NR1H4, NR1I2, NR3C1, NR3C2, NT5M, NTRK1, OAT, OTC, PAPSS1, PARP1, PCK1, PDE10A, PDE3B, PDE4B, PDE4D, PDE5A, PDK2, PDPK1, PFKFB3, PGR, PI4KA, PI4KB, PIK3CA, PIK3CB, PIK3CD, PIK3CG, PIM1, PLA2G10, PLA2G2A, PLK1, PPARA, PPARG, PPIA, PPP1CC, PRF1, PRKACA, PRKCQ, PROCR, PTGS2, PTPN1, PTPN11, PTPRC, PYGL, QPCT, RAC1, RAP2A, RARA, RARB, RARG, RBBP9, RBP4, REN, RFK, ROCK1, ROCK2, RORA, RPS6KA3, RPS6KB1, RXRA, RXRB, S100A9, SAE1, SCD, SDS, SEC14L2, SELE, SERPINA1, SETD7, SHBG, SLC18A2, SNCA, SORD, SPR, SRC, STAT1, STS, SULT1E1, SULT2A1, SULT2B1, SYK, TAP1, TBXAS1, TEK, TGFB2, TGFBR1, TGM3, THRB, TPSB2, TRAPPC3, TRDMT1, TRPM8, TTPA, TTR, TUBB3, TYMS, UBA2, UCK2, VDR, XIAP, ZAP70

Column: 13659_2025_540_MOESM2_ESM.xlsx-Active_ingredient_target-Magnograndiolide
Genes (232): ABCB1, ABCC9, ABL1, ABO, ACE, ADAM17, ADK, ADRB1, ADRB2, ADRB3, AKR1B1, AKR1C3, AKT1, ALB, ALK, AMD1, AMY2A, AOC3, AR, ATOX1, BACE1, BCAT2, BHMT, BRD2, BRD4, BTK, CA2, CASP1, CASP3, CBR1, CCNA2, CDA, CDC7, CDK2, CDK5, CDK5R1, CDK9, CES1, CFB, CFD, CHEK1, CHIT1, CHRM3, CHRM4, CHRM5, CHRNA4, CHRNB2, CREBBP, CTNNA1, CTRC, CTSB, CTSS, CXCR2, CYP11B1, CYP11B2, CYP19A1, CYP2C9, CYP51A1, DCK, DHFR, DHODH, DPEP1, DPP4, DRD2, DTYMK, EEA1, EIF2AK3, ELANE, EPHB4, ERI1, ESR1, ESRRG, F10, F11, F2, FABP4, FECH, FGFR1, FGFR2, FGG, FKBP1A, FKBP3, FNTA, GART, GLO1, GMPR, GPI, GSK3B, GSR, GSTA1, GSTA3, GSTM1, GSTP1, HAGH, HCK, HINT1, HMGCR, HMOX1, HNMT, HPGD, HPRT1, HSD11B1, HSD17B1, HSP90AA1, HTR1D, HTR2B, IARS1, ICMT, IGF1, IGF1R, IL2, IMPDH2, IVD, JAK1, JAK2, JAK3, KAT2B, KCNA5, KCNJ11, KDR, KIT, LCK, LGALS2, LIPA, LRRK2, LTA4H, MAP2K1, MAPK1, MAPK14, MAPK8, MAPKAPK2, MDM2, ME2, MET, MIF, MKNK2, MME, MMP1, MMP16, MMP3, MMP8, MMP9, MPO, MTAP, MTNR1A, NMNAT3, NOS1, NOS2, NOS3, NQO1, NR1H4, NR1I2, NR3C1, NR3C2, NT5M, PAH, PAK6, PARP1, PARP3, PCK1, PDCD4, PDE10A, PDE4B, PDE4D, PDK2, PDPK1, PGF, PGGT1B, PGR, PIK3CB, PIK3CD, PIM1, PKLR, PLA2G10, PLA2G2A, PNMT, POLA1, POLB, PPARA, PPARG, PPP1CC, PREP, PRKACA, PRKCA, PRKDC, PRSS1, PSEN1, PSEN2, PSMB5, PTGES, PTGS1, PTGS2, PTPN1, PYGL, RAC1, RAN, RAP2A, RARA, RARG, REN, RET, RFK, SDS, SIGMAR1, SOD2, SRC, SULT2A1, SULT2B1, SYK, TAAR1, TEK, TERT, TGFB2, TGFBR1, TGM3, THRB, TLR7, TLR8, TNNC1, TPI1, TRDMT1, TREM1, TRPM8, TTPA, TTR, TYK2, TYMS, UCK2, VCAM1, VDR, WARS1, XIAP

Column: 13659_2025_540_MOESM2_ESM.xlsx-Active_ingredient_target-Moupinamide
Genes (363): ABL1, ABO, ACAT1, ACHE, ADAM17, ADH1C, ADH5, ADK, ADORA1, ADORA2A, AGTR1, AHCY, AKR1B1, AKR1C1, AKR1C2, AKR1C3, AKT1, AKT2, ALB, ALDH2, ALDOA, ALK, ALOX5, AMD1, AMY1A, AMY1B, AMY1C, ANPEP, ANXA5, APRT, AR, ARG1, ARG2, ARHGAP1, ARL5A, ARSA, ATIC, ATP4A, ATP4B, AURKA, B3GAT1, BACE1, BCAT2, BCHE, BCL2, BCL2L1, BHMT, BIRC7, BLVRB, BMP1, BMP7, BRAF, BRD4, BRD9, BST1, CA1, CA12, CA14, CA2, CA5A, CA6, CA7, CA9, CANT1, CASP1, CASP3, CASP7, CBR1, CBS, CCL5, CCNA2, CCNB1, CCNE1, CD1A, CDA, CDC42, CDK1, CDK2, CDK3, CDK4, CDK5, CDK5R1, CDK6, CES1, CFB, CFD, CHEK1, CHEK2, CHIT1, CLK1, CMA1, CNR2, CRABP2, CSK, CSNK1G2, CTSB, CTSD, CTSF, CTSG, CTSK, CTSL, CTSS, CYP2C9, DCK, DDX39B, DHFR, DHODH, DNM1, DOT1L, DPEP1, DPP4, DRD2, DRD3, DTYMK, DUSP3, DUT, EGFR, EIF4E, ELANE, EP300, EPHA1, EPHA2, EPHA3, EPHA4, EPHA5, EPHA7, EPHA8, EPHB1, EPHB2, EPHB3, EPHB4, EPHX2, ERBB4, ESR1, ESR2, ESRRA, ESRRB, ESRRG, F10, F11, F2, F7, FABP6, FABP7, FDPS, FECH, FGFR1, FGFR2, FHIT, FKBP1A, FKBP1B, FNTA, FNTB, FOLH1, GALE, GART, GCDH, GCK, GLI2, GLO1, GLTP, GM2A, GNPDA1, GP1BA, GPI, GRB2, GRK2, GRM2, GSK3B, GSR, GSTA1, GSTA3, GSTM1, GSTM2, GSTO1, GSTP1, GSTT2B, GSTZ1, HADH, HCK, HDAC1, HDAC8, HEXB, HINT1, HMGCR, HMOX1, HNF4G, HNMT, HPGDS, HPRT1, HSD11B1, HSD17B1, HSD17B2, HSP90AA1, HSP90AB1, HSP90B1, HSPA8, HTR3A, IGF1, IGF1R, IL2, IMPDH1, IMPDH2, INSR, ISG20, ITK, ITPKA, JAK2, JAK3, KAT2B, KDR, KIF11, KIT, KYAT1, LCK, LCN2, LGALS3, LTA4H, LYZ, MAN1B1, MAOB, MAP2K1, MAPK1, MAPK10, MAPK12, MAPK14, MAPK8, MAPKAPK2, MCL1, MDM2, MELK, MET, MIF, MME, MMP1, MMP12, MMP13, MMP14, MMP16, MMP2, MMP3, MMP7, MMP8, MMP9, MTAP, MTHFD1, MTOR, MYLK, NDST1, NMNAT1, NMNAT3, NNT, NOS2, NOS3, NQO1, NR1H2, NR1H3, NR1H4, NR1I2, NR1I3, NR3C1, NR3C2, OAT, OTC, PADI4, PAH, PAPSS1, PARP1, PCK1, PDE3B, PDE4B, PDE4C, PDE4D, PDE5A, PDK1, PDK2, PDPK1, PGF, PGR, PIK3R1, PIM1, PKLR, PLA2G2A, PLK1, PMS2, PNMT, PNP, PPARA, PPARD, PPARG, PPCDC, PPIA, PPP1CC, PPP5C, PRKACA, PRKCQ, PRKCZ, PTGS2, PTK2, PTPN1, PTPN11, PYGL, QPCT, RAB11A, RAB5A, RAC2, RARA, RARB, RARG, RBP4, REN, RFK, RHOA, ROCK2, RORA, RPS6KB1, RXRA, RXRB, S100A9, SDS, SEC14L2, SERPINA1, SETD7, SHBG, SHMT1, SLC5A1, SOD2, SPHK2, SRC, SRM, STAT1, SULT1E1, SULT2A1, SULT2B1, SYK, TBXA2R, TEK, TGFB2, TGFBR1, TGM3, THRA, THRB, TK1, TNF, TPH1, TPSB2, TRAP1, TRAPPC3, TRPM8, TTR, TYMP, TYMS, TYR, UCK2, UMPS, VCP, VDR, WARS1, WAS, WEE1, XIAP, YARS1, ZAP70

Column: 13659_2025_540_MOESM2_ESM.xlsx-Active_ingredient_target-Obacunone
Genes (286): ABL1, ABO, ACADM, ACP3, ADAM17, ADAM33, ADH1C, ADH5, ADK, AHCY, AK1, AKR1B1, AKR1C1, AKR1C2, AKR1C3, AKT2, ALB, AMD1, AMY2A, ANG, ANXA5, APAF1, APOA2, AR, ARG1, ARL5A, ATIC, AURKA, BACE1, BCAT2, BCHE, BCL2L1, BHMT, BIRC7, BLVRB, BMP2, BST1, C1S, CA2, CASP1, CASP3, CASP7, CBR1, CBS, CCL5, CCNA2, CDA, CDC42, CDK2, CDK5R1, CDK6, CDK7, CES1, CFB, CFD, CHEK1, CHIT1, CMA1, CRABP2, CSK, CTNNA1, CTSB, CTSF, CTSG, CTSK, CTSS, CYP19A1, CYP2C8, CYP2C9, DAPK1, DCK, DCPS, DHFR, DHODH, DPEP1, DPP4, DTYMK, DUSP6, DUT, EGFR, EIF4E, ELANE, EPHB4, EPHX2, ERBB4, ERI1, ESR1, ESRRA, ESRRG, F10, F11, F2, F7, FABP3, FABP4, FABP5, FABP6, FABP7, FDPS, FECH, FGFR1, FGFR2, FGG, FKBP1A, FKBP1B, FKBP3, FNTA, FOLH1, G6PD, GART, GC, GCK, GLO1, GM2A, GMPR2, GPI, GRB2, GSK3B, GSR, GSTA1, GSTA3, GSTM1, GSTM2, GSTP1, GSTT2B, GSTZ1, HADH, HAGH, HCK, HDAC8, HEXB, HINT1, HMGCR, HMOX1, HNF4G, HNMT, HPRT1, HSD11B1, HSD17B1, HSP90AA1, HSP90AB1, HSPA8, IGF1, IGF1R, IL2, INSR, ISG20, ITGAL, ITK, ITPKA, IVD, JAK2, JAK3, KAT2B, KDR, KIF11, KIT, KYAT1, LCK, LCN2, LGALS3, LTA4H, LYZ, MAN1B1, MAOB, MAP2K1, MAPK1, MAPK10, MAPK14, MAPK8, MAPKAPK2, MDM2, MET, MIF, MME, MMP12, MMP13, MMP2, MMP3, MMP8, MMP9, MTAP, MTHFD1, NMNAT1, NMNAT3, NOS2, NOS3, NQO1, NQO2, NR1H2, NR1H3, NR1H4, NR1I2, NR1I3, NR3C1, NR3C2, NT5M, OAT, OTC, PADI4, PAH, PAPSS1, PARP1, PCK1, PCTP, PDE3B, PDE4B, PDE4D, PDE5A, PDK2, PDPK1, PGF, PGR, PIK3CG, PIK3R1, PIM1, PLA2G10, PLA2G2A, PLK1, PMS2, PNMT, PPARA, PPARD, PPARG, PPIA, PPP1CC, PPP5C, PRKACA, PRKCQ, PROCR, PSAP, PTPN1, PTPN11, PYGL, RAB5A, RAF1, RARA, RARB, RARG, RBP4, REN, RFK, RNASE2, RORA, RXRA, RXRB, S100A9, SDS, SEC14L2, SELE, SERPINA1, SETD7, SHBG, SHMT1, SOD2, SORD, SRC, STAT1, STS, SULT1E1, SULT2A1, SULT2B1, SYK, TAP1, TEK, TGFB2, TGFBR1, TGM3, THRA, THRB, TNNC1, TPI1, TPSB2, TRAPPC3, TRDMT1, TREM1, TTPA, TTR, TYMS, UCK2, VDR, WARS1, WAS, XIAP, YARS1, ZAP70

Column: 13659_2025_540_MOESM2_ESM.xlsx-Active_ingredient_target-palmatine
Genes (292): ABCG2, ABL1, ABO, ACADM, ACHE, ADAM17, ADAM33, ADH1C, ADH5, ADK, ADRA2B, ADRA2C, AKR1B1, AKR1C1, AKR1C3, ALB, ALDH2, ALDOA, AMY2A, ANXA5, APAF1, APOA2, AR, AURKA, AURKB, BACE1, BCAT2, BCHE, BHMT, BIRC7, BST1, CA2, CASP1, CASP3, CASP7, CBS, CCNA1, CCNA2, CCNC, CCND1, CDC25B, CDC42, CDK2, CDK4, CDK5R1, CDK6, CDK7, CDK8, CES1, CFD, CHEK1, CHRM1, CLK1, CLK4, CRABP2, CRYZ, CSF1R, CSNK1D, CTNNA1, CTSB, CTSF, CTSG, CTSK, CTSS, CYP11B2, CYP19A1, CYP1A1, CYP1B1, CYP2C8, CYP2C9, CYP2D6, DAPK1, DCK, DCPS, DCXR, DDX39B, DHFR, DHODH, DOT1L, DPEP1, DPP4, DRD4, DTYMK, DUT, DYRK1A, DYRK2, EGFR, EIF4E, ELANE, EPHB4, EPHX2, ERBB2, ERBB4, ESR1, ESR2, ESRRG, F10, F11, F2, F3, FABP3, FABP4, FABP6, FABP7, FDPS, FECH, FGFR1, FGG, FKBP1A, FKBP1B, FKBP3, FLT4, FOLH1, FPR2, GART, GC, GCK, GLO1, GM2A, GPI, GRM1, GRM5, GSK3B, GSR, GSTA1, GSTA3, GSTM1, GSTM2, GSTP1, HADH, HCK, HCRTR2, HDAC8, HINT1, HMGCR, HNF4G, HNMT, HPGD, HSD11B1, HSD17B1, HSD17B2, HSP90AA1, HSPA8, HTR2B, HTR3A, IGF1, IKBKB, IL2, INSR, ITK, JAK3, KAT2B, KDM5B, KDR, KIF11, KIT, LCK, LCN2, LRRK2, LTA4H, LYN, MAOB, MAP2K1, MAPK10, MAPK14, MAPK8, MAPKAPK2, MARK1, MCHR1, MDM2, MET, MME, MMP1, MMP12, MMP13, MMP2, MMP3, MMP8, MMP9, MST1R, MTAP, MTHFD1, MTOR, NAAA, NAMPT, NMNAT1, NOS3, NQO1, NQO2, NR1H2, NR1H3, NR1H4, NR1I2, NR3C1, NR3C2, NT5M, NTRK1, OAT, OTC, PAPSS1, PARP1, PCK1, PDE3B, PDE4B, PDE4D, PDE5A, PDGFRB, PDK2, PDPK1, PFKFB3, PGK1, PGR, PIK3CB, PIK3CD, PIK3CG, PIM1, PLA2G2A, PLK1, PLK2, PLK3, PNMT, PPARA, PPARG, PPIA, PPP1CC, PRF1, PRKACA, PRKCQ, PROCR, PTGER2, PTPN1, PTPN11, PYGL, RAB5A, RAC1, RAF1, RAN, RAP2A, RARA, RARB, RARG, RBP4, REN, RET, RFK, ROCK2, RORA, RPS6KA2, RXRA, RXRB, S100A9, SAE1, SCD, SDS, SEC14L2, SELE, SERPINA1, SHBG, SIGMAR1, SIRT2, SLC1A3, SOD2, SORD, SPR, SRC, STAT1, STAT3, STS, SULT1E1, SULT2A1, SULT2B1, TAP1, TBXAS1, TEK, TGFB2, TGFBR1, TGM3, THRB, TPH1, TRAPPC3, TRDMT1, TRPC6, TRPV1, TTK, TTPA, TTR, TYMS, UBA2, UCK2, VDR, XIAP, ZAP70

Column: 13659_2025_540_MOESM2_ESM.xlsx-Active_ingredient_target-Palmidin_A
Genes (357): ABCB1, ABCG2, ABO, ACADM, ACE, ACP3, ADAM17, ADCYAP1R1, ADH1B, ADH1C, ADH5, ADK, ADRB1, ADRB2, AGTR1, AHCY, AKR1B1, AKR1C1, AKR1C2, AKR1C3, AKT1, AKT2, ALB, ALDH2, ALDOA, AMD1, AMY1A, AMY1B, AMY1C, AMY2A, ANG, ANXA5, APOA2, APRT, AR, ARG2, ARHGAP1, ARSA, ATOX1, AZGP1, B3GAT1, BACE1, BAG1, BCAT2, BCHE, BCL2, BHMT, BIRC7, BLVRB, BMP2, BMP7, BST1, CA1, CA12, CA14, CA2, CA7, CA9, CALCA, CASP1, CASP3, CASP7, CBR1, CCL5, CCNA2, CCND1, CCNT1, CCR1, CCR4, CCR5, CDA, CDK2, CDK4, CDK5, CDK5R1, CDK6, CES1, CFB, CFD, CFTR, CHEK1, CHEK2, CHIT1, CLK1, CLPP, CMA1, CNOT7, CNR2, CRABP2, CRAT, CSF1R, CSK, CSNK1G2, CSNK2A1, CTNNA1, CTNNB1, CTSB, CTSD, CTSF, CTSG, CTSK, CTSS, CTSV, CYP19A1, CYP2C8, CYP2C9, DAPK1, DCK, DHFR, DHODH, DPEP1, DPP4, DTYMK, DUSP6, EGFR, EGLN1, ELANE, EPHA2, EPHB4, EPHX2, ERBB4, ERN1, ESR1, ESR2, ESRRA, ESRRG, F10, F11, F2, F7, FABP3, FABP4, FABP5, FABP6, FABP7, FAP, FBP1, FCAR, FECH, FGFR1, FGFR2, FHIT, FKBP1A, FLT3, FNTA, FTO, FUT5, GALE, GC, GCGR, GLO1, GNPDA1, GSK3B, GSR, GSTA1, GSTM2, GSTP1, GSTT2B, HCK, HDAC8, HEXB, HK1, HMGCR, HNF4A, HNF4G, HNMT, HPN, HSD11B1, HSD17B1, HSD17B11, HSP90AA1, HSP90B1, HSPA8, ICAM2, IDH1, IGF1, IGF1R, IKBKB, IL2, IMPDH1, IMPDH2, INSR, ISG20, ITGAL, ITK, JAK2, JAK3, KCNB1, KCNH2, KDR, KIF11, KISS1R, KIT, KLK1, KLK2, KLKB1, LCK, LCN2, LDHA, LDHB, LGALS2, LGALS3, LGALS7, LGALS7B, LIMK1, LTA4H, MAOB, MAP2K1, MAPK1, MAPK10, MAPK14, MAPK8, MAPKAPK2, MCL1, MDM2, MELK, MET, MIF, MMP12, MMP13, MMP16, MMP2, MMP3, MMP7, MMP8, MMP9, MTAP, MTHFD1, NCS1, NOS2, NOS3, NQO1, NQO2, NR1H2, NR1H3, NR1H4, NR1I2, NR1I3, NR3C1, NR3C2, OPRK1, OPRM1, OTC, PADI4, PAH, PAK6, PAPSS1, PARP1, PCK1, PDE3B, PDE4B, PDE4D, PDE5A, PDGFRA, PDGFRB, PDHB, PDK1, PDK2, PDPK1, PGF, PGR, PIK3CA, PIK3CD, PIK3CG, PIK3R1, PIM1, PKLR, PLA2G10, PLA2G2A, PLAU, PLEKHA4, PLK1, PNMT, PNP, PPARA, PPARD, PPARG, PPIA, PPP1CC, PPP5C, PRKACA, PRKCA, PRKCB, PRKCE, PRKCI, PRKCQ, PSAP, PSMG3, PTGS1, PTGS2, PTP4A3, PTPN1, PTPN11, PYGL, QPCT, RAB5A, RAC2, RARA, RARB, RARG, RBP4, REG1A, RELA, REN, RET, RHEB, RHOA, RNASE3, RNASE4, RORA, RPS6KA3, RTN4R, RXRA, RXRG, S100A9, SDS, SEC14L2, SELE, SELP, SERPINA1, SETD7, SHBG, SHMT1, SIRT1, SOD2, SORD, SRC, ST3GAL1, ST6GAL1, STS, SULT1E1, SULT2A1, SULT2B1, SYK, TEK, TGFB2, TGFBR1, TGM3, THRA, THRB, TNF, TNK2, TNNC1, TPH1, TPI1, TRAPPC3, TREM1, TTPA, TTR, TYMP, TYMS, UCK2, VDR, WAS, XIAP, YARS1, ZAP70

Column: 13659_2025_540_MOESM2_ESM.xlsx-Active_ingredient_target-quercetin
Genes (356): ABCB1, ABCC1, ABCG2, ABL1, ABO, ACADM, ACAT1, ACE, ACHE, ACP3, ADAM17, ADH1C, ADH5, ADK, ADORA1, ADORA2A, AHCY, AHR, AKR1A1, AKR1B1, AKR1B10, AKR1C1, AKR1C2, AKR1C3, AKR1C4, AKT1, AKT2, ALB, ALDH2, ALDOA, ALK, ALOX12, ALOX15, ALOX5, AMD1, AMY1A, AMY1B, AMY1C, AMY2A, ANG, APEX1, APP, APRT, AR, ARF1, ARF4, ARG1, ARG2, ARHGAP1, ARL5A, ARSA, ATIC, ATOX1, AURKB, AVPR2, AXL, B3GAT1, BACE1, BCAT2, BCHE, BHMT, BIRC7, BMP7, BST1, C1R, C1S, CA1, CA12, CA13, CA14, CA2, CA3, CA4, CA5A, CA6, CA7, CA9, CAMK2B, CASP1, CASP3, CASP7, CBR1, CBS, CCL5, CCNA2, CCNB1, CCNB2, CCNB3, CCNT1, CD1A, CD209, CD38, CDA, CDC42, CDK1, CDK2, CDK5, CDK5R1, CDK6, CDK7, CES1, CFB, CFD, CHEK1, CHIT1, CLK1, CMA1, CSNK1G2, CSNK2A1, CTSB, CTSD, CTSF, CTSG, CTSK, CTSS, CXCR1, CYP19A1, CYP1B1, CYP2C9, DAPK1, DCK, DCPS, DDX39B, DHFR, DHODH, DPEP1, DPP4, DRD4, DTYMK, EGFR, EIF4E, ELANE, EPHA2, EPHB4, EPHX2, ERBB4, ERI1, ESR1, ESR2, ESRRA, ESRRG, F10, F11, F2, F7, FABP3, FABP4, FABP6, FAP, FDPS, FECH, FGFR1, FHIT, FKBP1A, FLT3, FNTA, GALE, GART, GCDH, GCK, GLO1, GLTP, GMPR, GMPR2, GNPDA1, GP1BA, GPI, GPR35, GSK3B, GSR, GSTA1, GSTA3, GSTM1, GSTO1, GSTP1, GSTT2B, HADH, HAGH, HCK, HDAC8, HEXB, HINT1, HK1, HMGCR, HPRT1, HRAS, HSD11B1, HSD17B1, HSD17B2, HSP90AA1, HSPA8, IGF1, IGF1R, IL2, IMPA1, IMPDH1, IMPDH2, INSR, ISG20, ITK, ITPKA, JAK2, JAK3, KAT2B, KDM4E, KDR, KIF11, KIT, KYAT1, LCK, LCN2, LDHB, LGALS2, LGALS3, LGALS7, LGALS7B, LTA4H, LYZ, MAN1B1, MAOA, MAOB, MAPK1, MAPK10, MAPK14, MAPK8, MAPKAPK2, MAPT, ME2, MET, MIF, MME, MMP1, MMP12, MMP13, MMP16, MMP2, MMP3, MMP7, MMP8, MMP9, MPG, MPO, MTAP, MTHFD1, MYLK, NEK2, NEK6, NMNAT1, NMNAT3, NOS2, NOS3, NOX4, NQO1, NQO2, NR1H2, NR1H4, NR1I2, NR3C1, NR3C2, NT5M, NUAK1, OAT, OTC, PAH, PAK6, PAPSS1, PARP1, PCK1, PDE3B, PDE4B, PDE4D, PDE5A, PDHB, PDK2, PDPK1, PGR, PIK3CG, PIK3R1, PIM1, PITPNA, PKLR, PKN1, PLA2G10, PLA2G1B, PLA2G2A, PLAU, PLK1, PNP, PPARA, PPARD, PPCDC, PRKACA, PRKCQ, PTK2, PTPN1, PTPRS, PYGL, QPCT, RAB11A, RAB5A, RAB9A, RAC2, RAN, RARA, REG1A, REN, RHEB, RHOA, RNASE3, RND3, RXRA, S100A9, SDS, SELE, SELP, SERPINA1, SETD7, SHBG, SHMT1, SLC22A12, SOD2, SORD, SRC, SRM, STAT1, SULT1E1, SULT2A1, SULT2B1, SYK, TEK, TERT, TGFBR1, TGM3, THRA, THRB, TK1, TNK2, TNKS, TNKS2, TOP1, TOP2A, TPH1, TPI1, TPSB2, TREM1, TTR, TYMS, TYR, UCK2, UMPS, VDR, WARS1, XDH, XIAP, YARS1, ZAP70

Column: 13659_2025_540_MOESM2_ESM.xlsx-Active_ingredient_target-Worenine
Genes (310): ABCB1, ABL1, ABO, ACADM, ACHE, ACP3, ADAM17, ADAM33, ADH1C, ADH5, ADK, ADRA1A, ADRA2A, ADRA2C, AKR1B1, AKR1C1, AKR1C2, AKR1C3, ALB, ALDOA, ALOX5AP, AMD1, AMY2A, ANXA5, APAF1, APOA2, AR, ARHGAP1, ATP4A, ATP4B, AURKA, BACE1, BCAT2, BCHE, BCL2, BCL2L1, BHMT, BIRC7, BLVRB, BMP2, BRAF, BST1, CA12, CA13, CA2, CA4, CA5A, CA5B, CA6, CASP1, CASP3, CASP7, CBS, CCL5, CCNA2, CCNB1, CCNB2, CCNB3, CCNE1, CCNH, CCNT1, CDK1, CDK2, CDK5, CDK5R1, CDK6, CDK7, CDK9, CES1, CFD, CHEK1, CHIT1, CHUK, CLK1, CLK2, CLK3, CLK4, CMA1, CRABP2, CTNNA1, CTSB, CTSK, CTSS, CYP11B1, CYP11B2, CYP17A1, CYP19A1, CYP2C8, CYP2C9, DAPK1, DCK, DCPS, DCTPP1, DCXR, DHODH, DOT1L, DPEP1, DPP4, DRD1, DRD2, DRD4, DTYMK, DUT, DYRK1A, DYRK1B, EGFR, EIF4E, ELANE, EPHB4, EPHX2, ERBB4, ESR1, ESR2, ESRRG, F10, F2, F2R, FABP3, FABP4, FABP5, FABP6, FABP7, FDPS, FECH, FGFR1, FKBP1A, FKBP1B, FKBP3, FNTA, FOLH1, GART, GC, GCK, GLO1, GMPR, GP1BA, GPI, GRB2, GRK6, GSK3B, GSR, GSTA1, GSTA3, GSTM1, GSTM2, GSTP1, GSTT2B, HADH, HCK, HCRTR1, HDAC8, HINT1, HMGCR, HNF4G, HNMT, HSD11B1, HSD17B1, HSP90AA1, HSP90AB1, HSPA8, HTR1A, HTR1D, IGF1, IGF1R, IKBKB, IL2, INSR, ITK, JAK1, JAK2, JAK3, JUN, KAT2B, KCNH2, KCNN1, KCNN2, KCNN3, KDR, KIF11, KIT, KYAT1, LCK, LCN2, LIMK1, LRRK2, LTA4H, MAOA, MAOB, MAP2K1, MAP3K11, MAP4K4, MAPK1, MAPK10, MAPK14, MAPK8, MAPK9, MAPKAPK2, MCL1, MDM2, MET, MINK1, MME, MMP12, MMP13, MMP2, MMP3, MMP8, MMP9, MTAP, MTHFD1, NAMPT, NEK1, NMNAT1, NOS1, NOS3, NQO1, NQO2, NR1H2, NR1H3, NR1H4, NR1I2, NR1I3, NR3C1, NR3C2, NT5M, NTRK1, OAT, PAH, PCK1, PCTP, PDE3B, PDE4B, PDE4D, PDE5A, PDK2, PDPK1, PGR, PIK3CA, PIM1, PLA2G2A, PNMT, PPARA, PPARD, PPARG, PPIA, PPP1CC, PPP5C, PRKACA, PRKCQ, PROCR, PSAP, PSMB8, PTGS1, PTGS2, PTK2, PTPN1, PTPN11, QPCT, RAF1, RAP2A, RARA, RARB, RARG, RBBP9, RBP4, REN, RFK, ROCK2, RORA, RXRA, RXRB, S100A9, SAE1, SDS, SEC14L2, SERPINA1, SETD7, SHBG, SLC18A2, SLC6A2, SLC6A3, SLC9A1, SOD2, SORD, SPR, SRC, STS, SULT1E1, SULT2A1, SULT2B1, TAP1, TBXAS1, TEK, TGFBR1, TGM3, THRA, THRB, TK1, TNIK, TPSB2, TRAPPC3, TRDMT1, TTK, TTPA, TTR, TYMS, UBA2, UCK2, VDR, ZAP70

Column: 13659_2025_540_MOESM2_ESM.xlsx-Active_ingredient_target-Tetraarsenic_tetrasulfide
Genes (70): ABCB1, ACTB, AKT1, ANP32A, ANXA5, APAF1, ARHGDIB, BCL2, CAPN3, CASP3, CASP7, CASP9, CCK, CCNA2, CCNB1, CCND1, CD4, CD8A, CD8B, CDK2, DNAJC8, DNMT1, DNMT3A, DNMT3B, E2F1, EIF4H, EIF5A, ERP29, FASLG, FLT3, FOXP3, GATA1, GLI1, GYPA, HDAC1, HFE, HMGB1, IFNLR1, IL10, IL17A, IL6, ISG20, ITGAM, JAK2, KDR, MAP1A, MAP1LC3A, MAPK14, MCL1, MTOR, PCBP1, PDCD1, PHB1, PIK3C3, PIK3CA, PIK3R6, PML, POP7, PSMB4, PTGS2, RARA, RBM15, RPLP0, SOCS1, STAT3, TLR2, TNK1, TP53, VEGFA, WT1

Column: 13659_2025_540_MOESM2_ESM.xlsx-Active_ingredient_target-Jatrorrhizine
Genes (98): ACHE, ADORA3, ADRA2B, ADRA2C, AKR1B1, ALK, AURKA, AURKB, BCHE, BRAF, CA2, CCNC, CCNE1, CDC25A, CDC25B, CDC42, CDK2, CDK4, CDK8, CHEK2, CHRM1, CHRNA7, CLK1, CLK2, CLK4, CPT1A, CSF1R, CSNK1D, CYP2D6, DRD4, DYRK1A, DYRK1B, EPHB4, F3, FGFR1, FLT3, GRIA1, HCK, HDAC10, HPGD, HSD17B1, HSD17B2, HSD17B3, HTR2B, HTR3A, IRAK4, KIT, LCK, LIMK1, LIMK2, MAP2K1, MAPK1, MAPK8, MAPKAPK2, MCL1, MIF, MKNK1, MMP1, MMP2, MMP3, MMP8, MMP9, MTOR, NEK2, NR1D1, OGT, P2RX7, PAK4, PARP10, PFKFB3, PI4KB, PIK3CB, PIK3CD, PIK3CG, PIM1, PLK1, PLK3, PLK4, PNMT, PRF1, PRKDC, PSEN2, PTK6, PTPN1, RAC1, RAF1, RET, ROCK2, RPS6KA3, SAE1, SCN4A, SIGMAR1, SLC1A3, TBXA2R, TNF, TRPM8, TTK, WEE1

Column: 13659_2025_540_MOESM2_ESM.xlsx-Active_ingredient_target-columbamine
Genes (99): ABCG2, ACHE, ACVR1, ACVRL1, ADORA3, ADRA2B, ADRA2C, AGPAT2, AKR1B1, ALDH2, ALDH3A1, ALK, AURKA, AURKB, BCHE, BMP4, BMPR1A, BMPR1B, BMPR2, BRAF, CASP3, CASP7, CCNC, CD38, CDC25A, CDC25B, CDC42, CDK2, CDK4, CETP, CHEK2, CHRM1, CHRNA7, CLK1, CLK2, CLK3, CLK4, CYP2D6, DAGLA, DRD4, DYRK1A, DYRK1B, EPHX2, F3, FLT3, GRIA1, HPGD, HSD11B1, HSD17B1, HSD17B2, HSD17B3, HSP90AA1, HTR2B, HTR3A, LCK, MAP2K1, MAPK8, MAPKAPK2, MCL1, MIF, MKNK1, MMP1, MMP2, MMP3, MMP9, MTOR, NR3C2, P2RX7, PAK4, PFKFB3, PGR, PIK3CB, PIK3CD, PIM1, PLAA, PLK1, PNMT, PRF1, PRKAB1, PRKCE, PSEN2, PTPN1, RAC1, RET, ROCK2, SAE1, SCN4A, SIGMAR1, SIRT2, SLC9A1, TBXAS1, TERT, TGFBR2, TRPM8, TRPV1, TTK, TYMS, WEE1, ZAP70

Column: 13659_2025_540_MOESM2_ESM.xlsx-Active_ingredient_target-Coptisine
Genes (100): ABCB1, ABL1, ACHE, ADK, ADORA2B, ADORA3, ADRA1D, ADRA2B, ADRA2C, AKR1B1, AKT2, ALOX5AP, ATP4B, AURKA, AURKB, BCHE, BRAF, CA2, CCNC, CDC42, CDC7, CDK2, CDK8, CHEK1, CHEK2, CHRM1, CHRM4, CHRM5, CSF1R, CYP11B1, CYP11B2, CYP17A1, CYP19A1, CYP2D6, DCK, DHFR, ENPP1, ERBB2, FLT3, FLT4, GSK3A, HPGD, HSD11B1, HSD17B3, HTR2B, IKBKB, IMPDH2, IRAK4, ITK, JAK3, KIT, LCK, LIMK1, LRRK2, MAOB, MAP2K1, MAP3K8, MAPK1, MAPK8, MAPKAPK2, MCL1, MET, MME, MYLK, NTRK1, PARP1, PDE4A, PDE4B, PDGFRB, PDPK1, PHLPP2, PIK3CA, PIK3CB, PIK3CD, PIK3CG, PLK1, PLK4, PRF1, PRKCA, PTGES, PTGS1, PTGS2, PYGL, RAC1, RPS27, RPS6KA3, RPS6KB1, SAE1, SCD, SCN9A, SIGMAR1, SNCA, SRC, STS, TBXAS1, TGM2, TNNI3K, TUBB1, TUBB3, XBP1

Column: 13659_2025_540_MOESM2_ESM.xlsx-Active_ingredient_target-Oxyepiberberine
Genes (99): ABL1, ACACB, ACHE, ADORA3, ADRA1D, ADRA2B, ADRA2C, AGPAT2, ALOX5, ATP4B, AURKA, AURKB, BACE1, BCAT2, BCHE, CA14, CA7, CDC7, CDK2, CHRM1, CLK1, CLK2, CLK3, CLK4, CTSD, CYP2D6, DHFR, DYRK1A, DYRK1B, EIF2AK3, EPHX2, ERBB2, ERN1, F3, FAAH, FLT1, FLT3, GRM1, GRM5, GSK3A, HDAC6, HPGD, HTR2B, IDO1, IMPDH2, IRAK4, JAK3, KIT, LCK, LIPG, LRRK2, MAOB, MAPK1, MAPK8, MAPKAPK2, MET, MGLL, NOS2, NTRK1, OPRD1, OPRK1, OPRM1, P2RX7, PDE2A, PDE4B, PDE5A, PFKFB3, PGK1, PI4KA, PI4KB, PIK3CA, PIK3CB, PIK3CD, PIK3CG, PLK1, PRF1, PRKACA, PRKCE, PRKDC, PTGS2, RAC1, ROCK1, ROCK2, RPS6KA3, RPS6KB1, SAE1, SIGMAR1, SLC1A3, TBXAS1, TGFBR1, TGM2, TRPC3, TRPC6, TRPM8, TRPV1, TTK, TUBB1, WEE1, ZAP70
